Gene lists read by software from the paper's tables and supplementary files (Rummagene). Names were converted to human gene symbols, whatever the organism studied; row order is not kept.

Genes (15): RPS25 PSMD1 RPS23 RPS15 RPS20 RPS5 RPS24 RPS16 RPS13 RPS18 RPS26 RPS21 RPS19 RPS27 RPS17
Column: 12864_2017_3586_MOESM4_ESM.docx-0-Bin

Paper: PMC5331693
